Paper: PMC5783669
Source: Rummagene, which extracts columns of genes from supplementary tables. Genes are given as human symbols even where the study used another organism, and not in the table's order.

Column: EHP1246.nxml--Gene
Caption: four CpGs demonstrated significant negative associations (FDR<0.05) with maternal RBC lead among all newborns (**Table 2**)  CpGs with DNA methylation levels in umbilical cord blood associated with prenatal maternal red blood cell lead concentrations in analyses for all newborns, male infants, and female infants (selected based on FDR<0.05 for EWAS)Effect estimate (SE)b–CLEC11ALARP1VCAM1PLCH2SLC9A1CGREF1SH3TC1NPR3SLC12A7SNORA38TBRG4NOTCH1RAB11FIP2STT3ASLNDNHD1TFDP1WDR20BMFABCC1IL17CUBTFKIAA1267C17orf101FXYD1TMEM59LARID3AMYH14XKR7GNASSLC4A11KLHDC7B
Genes (31): ABCC1, ARID3A, BMF, CGREF1, CLEC11A, DNHD1, FASTKD4, FXYD1, GNAS, IL17C, KANSL1, KLHDC7B, LARP1, MYH14, NOTCH1, NPR3, OGFOD3, PLCH2, RAB11FIP2, SH3TC1, SLC12A7, SLC4A11, SLC9A1, SLN, STT3A, TFDP1, TMEM59L, UBTF, VCAM1, WDR20, XKR7
